Source: Rummagene, which extracts columns of genes from supplementary tables. Genes are given as human symbols even where the study used another organism, and not in the table's order.

Genes (13): CDKN2A, CYP1A1, CYP1A2, CYP1B1, CYP2A6, CYP2B6, CYP2C19, CYP2C8, CYP2C9, CYP2D6, CYP2E1, CYP3A5, OSBP2
Column: v1.xml-Table_2-Unnamed_0

Genes (7): CDKN2A, OSBP2, UGT1A1, UGT1A7, UGT1A8, UGT1A9, UGT2B4
Column: v1.xml-Table_3-Enzyme

Paper: PMC7396963
